Paper: PMC9361192
Gene lists read by software from the paper's tables and supplementary files (Rummagene). Names were converted to human gene symbols, whatever the organism studied; row order is not kept.

Column: v1.xml-Table_2-Unnamed_0
Genes (40): GALNT5, HMX2, F10, TMPRSS2, IRF6, FOLR1, CMKLR2, SFRP1, HKDC1, FRZB, ELSPBP1, HCRTR2, GSTA1, LGR5, TRIM63, GPNMB, SIX3, HORMAD2, ITIH1, TNNC1, SFRP4, TMEM200A, TRDN, SLC14A2, TTC39A, SYPL2, SLC39A2, IP6K3, FGFBP2, GPRC5A, KCNK12, VAX1, CCN5, HGD, LRRN4CL, KCP, HMX3, SLN, EOMES, LHCGR
